Gene lists read by software from the paper's tables and supplementary files (Rummagene). Names were converted to human gene symbols, whatever the organism studied; row order is not kept.

Genes (36): AKT1, APOE, CHRNA7, COMT, DAO, DAOA, DISC1, DRD1, DRD2, DRD4, DTNBP1, ERBB4, FEZ1, GABRB2, GAD1, GRIK4, GRIN2B, GRM3, HP, HTR2A, IL1B, MTHFR, NPAS3, NRG1, OPCML, PLXNA2, PPP3CC, PRODH, RELN, RGS4, RPGRIP1L, SLC18A1, SLC6A4, TP53, TPH1, ZNF804A
Column: pone.0210431.s008.xlsx-SEED_LIST_SCHIZO_neri-Table_1_supplementary_List_of_the_37_core_genes_related_to_schizophreniaused_in_NERI_method_based_on_Jia_et_al_2011
Caption: 30 were successfully mapped to the final PPI network to be considered as seeds (**S1 Table**)  List of the 37 “core genes” related to schizophreniaused in NERI method (based on Jia et al. 2011).(XLSX)  Click here for additional data file

Genes (776): A2M, ABCB1, ABCB11, ABCD4, ABCG2, ABHD8, ABL1, ACE, ACKR1, ACTG1, ACTN2, ACTN4, ADA, ADAM19, ADAM28, ADAM30, ADAP2, ADGRE2, ADGRL1, ADIPOR1, ADORA3, AFF4, AGO1, AIF1, AKT1, ALDH3A2, ALOX5, ALOX5AP, AMPH, ANK3, ANXA7, AOC1, AP2M1, APOC2, APOL1, APOL3, AQP1, AR, ARHGAP22, ARHGAP45, ARHGDIB, ARNT2, ARRB1, ARRB2, ASS1, ATXN1, AURKA, AURKB, BACE2, BACH1, BATF3, BAZ1A, BCL2A1, BCL2L11, BCL6, BIRC3, BLCAP, BLNK, BMPR1B, BRAF, BRAP, BRCA1, BRDT, BST2, BTK, C1QA, C1QB, C1R, C1RL, C1S, C3, C3AR1, C5AR1, CADPS2, CALR, CAMK2G, CANX, CAPN1, CASP3, CASP4, CASP8, CAV2, CBL, CBR3, CCDC88A, CCL2, CCL20, CCL4, CCL8, CCR1, CD14, CD163, CD40, CD44, CD53, CD74, CD81, CD93, CDC16, CDC42, CDCA8, CDH1, CDK1, CDK12, CDK2, CDK5, CDK5RAP1, CDKN1A, CDKN1B, CEBPB, CEP250, CEP63, CES2, CFB, CH25H, CHI3L1, CHI3L2, CHST3, CIRBP, CLASP2, CLDN5, CLEC3B, CLEC7A, CLIC1, CLIC4, CLTC, CMC4, COL1A2, COL4A1, COL4A2, COLEC12, COPS5, COPS6, CREBBP, CSF1R, CSF3, CSNK2B, CTBP1, CTBS, CTDSP2, CTSC, CTSF, CTSS, CUL3, CUL7, CX3CR1, CXCL1, CXCL10, CXCL11, CXCL2, CXCL8, CXCL9, CYBA, CYBB, CYBC1, CYFIP1, CYLD, DAB1, DAP3, DBNL, DCN, DDX1, DDX21, DDX31, DDX5, DDX60, DEPP1, DIAPH2, DLD, DLG3, DLG4, DMD, DNM1L, DPP3, DPYSL3, DRAM1, DST, DTNA, DUSP5, DYNC1H1, DYNLL1, DYRK4, ECSIT, ECT2, EEF2, EFNA1, EIF3F, EIF3H, EIF4A1, ELAVL1, ELF4, EMP1, EMP2, EPB41, EPB41L2, EPHA1, EPHB2, EPS8L2, ERAP2, EWSR1, EXO1, EXOSC9, FABP5, FAS, FBLN2, FBXO2, FBXW11, FBXW7, FCER1G, FCGR2A, FCGR3B, FGD2, FGFR1, FKBP5, FLNA, FPR1, FYN, GABARAPL2, GABRB3, GADD45A, GADD45B, GALNT10, GATAD2A, GBP1, GBP2, GCH1, GEMIN7, GIMAP4, GIPC1, GJC1, GNA11, GNAI2, GNAI3, GNAO1, GNAQ, GNAZ, GNB1, GNG11, GPER1, GPR65, GRAMD4, GRIK2, GSK3A, GTF2F1, GTF2IRD1, GYG2, H3C1, HACD2, HACL2, HAMP, HAX1, HBB, HBD, HCCS, HCFC1, HCK, HCLS1, HDAC6, HELZ, HERC2, HERC5, HERC6, HIGD1A, HILPDA, HLA-A, HLA-B, HLA-C, HLA-DMA, HLA-DMB, HLA-DPA1, HLA-DPB1, HLA-DQA1, HLA-DQB1, HLA-DRA, HLA-E, HLA-F, HLA-G, HMOX1, HNRNPAB, HNRNPM, HNRNPU, HPCAL1, HSD3B2, HSP90AA1, HSPA2, HSPA4, HSPA5, HSPA6, HSPA8, HSPD1, HTATSF1, HTRA1, HTT, IBTK, ICAM1, IER3, IFI16, IFI27, IFI30, IFI35, IFI44, IFI44L, IFIH1, IFIT2, IFIT3, IFITM1, IFITM2, IFITM3, IFNGR2, IGFBP3, IGFBP5, IGFLR1, IKBKG, IL10RB, IL13RA1, IL13RA2, IL15RA, IL18R1, IL1B, IL1R1, IL32, IL33R, IL4R, IL6, ILF2, INPP5D, INSL5, INSM1, INTS1, INTS7, IPO7, IRAK1, IRF1, IRF7, IRF8, IRF9, ISG15, ISG20, ITGAM, ITGB1, ITGB2, ITIH5, ITM2A, ITPKC, JAK2, JMJD6, KANK2, KARS1, KCNA4, KCNE4, KCNJ5, KCTD12, KDM1A, KDM5B, KIAA0408, KIF3A, KPNA2, KRAS, KRT18, KRTAP5-9, KYNU, LAIR1, LAP3, LAPTM5, LAT2, LCP2, LEMD3, LGALS9, LGMN, LHFPL2, LIMA1, LIMK2, LIMS2, LIPG, LITAF, LMNA, LPAR6, LRP10, LRP8, LST1, LTBR, LUM, LY75, LY96, LYN, MACF1, MAFB, MAFF, MAP1A, MAP2K3, MAPK3, MAPK6, MAPK8, MAPK8IP2, MAPT, MCC, MCL1, MCM10, MCM2, MCUB, MED24, MEFV, MIS12, MLH1, MMRN2, MNDA, MOB1A, MPDZ, MSH2, MSN, MTCH1, MTHFD2, MTNR1B, MVP, MX1, MX2, MYC, MYD88, MYO19, MYOF, NAGA, NAMPT, NANOG, NAP1L1, NBR1, NCAM1, NCF2, NCOR1, NDFIP1, NEDD4, NETO2, NFATC1, NFATC2IP, NFATC4, NFKB1, NFKBIA, NGFR, NIBAN1, NMI, NNMT, NNT, NOD2, NOX5, NR2F2, NR4A1, NSDHL, NSF, NTM, NTRK1, NTRK3, NUAK1, NUFIP1, NUPR1, OAS1, OAS3, OASL, OCLN, OLFML3, OS9, OTUB1, OXTR, P2RY13, PALMD, PARP12, PAXIP1, PCMT1, PCOLCE2, PDCD6IP, PDHB, PDIA6, PDLIM1, PDPN, PDXDC1, PECAM1, PEG3, PEX5, PGK1, PIAS2, PIM1, PIN1, PLA1A, PLA2G2A, PLA2G7, PLAAT4, PLBD1, PLCG1, PLCH1, PLEK, PLK1, PLS1, PLSCR1, PNP, PODXL, POLR2A, PPM1A, PPM1B, PPOX, PPP1R1A, PPP3CA, PPP3CB, PPP3R1, PPP4R1, PPP5C, PRKAB2, PRKACA, PRKAR1A, PRKCA, PRKCB, PRKCG, PRKCZ, PRKN, PRNP, PROCR, PRPF31, PRPF40A, PRRX1, PSEN1, PSMA6, PSMB8, PSMB9, PSMD7, PSME1, PSME2, PSTPIP2, PTBP1, PTEN, PTPN1, PTPN11, PTPN12, PTPN6, PTPRB, PTPRC, PTPRG, PTPRJ, PTPRK, PTPRS, PTRH2, PTX3, PUM3, PYCARD, RAB14, RAB20, RAB27A, RAB2A, RAB5A, RACK1, RAF1, RANBP9, RASA1, RASSF1, RASSF7, RB1, RBBP6, RBBP7, RBCK1, RBM14, RCAN2, RCN1, RELA, RFWD3, RGS1, RGS10, RGS16, RGS2, RHBDD3, RHBDF2, RHOBTB3, RIGI, RIN1, RIPK1, RIPK2, RNASE6, RNASET2, RND3, RNF11, RNF130, RP2, RPA1, RPA3, RPA4, RPAP2, RPL11, RPL14, RPL26, RPL6, RPLP0, RPS8, RSAD2, RTP4, RUFY1, RUVBL2, S100A11, S100A3, S100A8, S100A9, SAMD9, SAMHD1, SAMSN1, SCCPDH, SCGB1D1, SEC61A1, SECTM1, SELE, SELL, SEMA3G, SEPTIN6, SERPINA1, SERPINA3, SERPINB1, SERPINB9, SERPING1, SERPINH1, SFN, SFXN3, SH3BP5, SH3GLB1, SHC1, SHCBP1, SHFL, SHMT2, SIK3, SKP2, SLAMF8, SLC11A1, SLC12A7, SLC15A3, SLC16A3, SLC2A5, SLC39A14, SLC6A3, SLC7A7, SLCO4A1, SMAD3, SMCO4, SMURF2, SMYD5, SNCA, SOAT1, SOCS1, SOD1, SOD2, SORT1, SOX18, SOX2, SP1, SP110, SPARCL1, SPOUT1, SPTAN1, SPTBN1, SPTLC2, SQOR, SRC, SRGN, SRPK2, SRPRB, SSX2IP, ST8SIA4, ST8SIA5, STAB1, STAT1, STAT3, STAT6, STUB1, STX1A, SUSD6, SYCP2, SYN3, TAB2, TAGLN2, TAP1, TAP2, TBK1, TCIRG1, TCL1B, TEAD4, TENT5A, TERF2IP, TFIP11, TFRC, TGFB1, TGFBR1, TGM2, THAP7, TIE1, TIGD6, TIMP1, TLR2, TLR3, TM9SF1, TMCC2, TMEM109, TMEM140, TMEM176B, TMEM204, TMEM214, TMEM223, TMEM43, TNF, TNFAIP3, TNFAIP6, TNFRSF11B, TNFRSF1A, TNFSF10, TNIP2, TNKS, TOP2B, TPM2, TPST1, TRAF2, TRAF4, TRAF6, TRIM16, TRIM21, TRIM22, TRIM25, TRIM27, TRIM28, TRIM32, TRIM37, TRIM5, TRIO, TRIP12, TRIP13, TRRAP, TTK, TUBB2A, TUBB6, TUBG1, TXNDC9, TYMP, TYROBP, U2AF2, UBB, UBE2D2, UBE2I, UBE2L6, UBE2N, UBE2Q1, UCP2, UEVLD, UNKL, USP18, USP4, USP6NL, USP9X, VAMP5, VAMP8, VCAM1, VCP, VDAC3, VIM, VSIG4, VWA5A, VWF, WARS1, WASL, WWOX, XAB2, XAF1, XRCC2, XRCC6, YBX1, YBX3, YTHDF1, YWHAB, YY1AP1, ZC3HAV1, ZDHHC17, ZDHHC3, ZFP36, ZFY, ZMPSTE24, ZNF16, ZNF282, ZNF556
Column: pone.0210431.s010.xlsx-Sheet1-Unnamed_2
Caption: 239 (BAHN) and 365 genes (KATO), as seem on S1 and S2 Figs and **S3 Table**  List of genes obtained by WGCNA least preserved module, NERI TOP 200 genes ranked by Delta’ and WGCNA-NERI—related to BAHN and KATO expression data.(XLSX)  Click here for additional data file

Genes (845): A2M, ABCE1, ABL1, ACE, ACTB, ACTG1, ACTN2, ACTN4, ADA, ADAM19, ADAM30, ADGRL1, ADIPOR1, ADRB2, AKT1, ALB, AMPH, ANK3, ANKS1B, ANXA7, AP2M1, AP4M1, APC, APOA1, APOB, APOE, APP, AR, ARF1, ARF5, ARFGAP1, ARFGEF2, ARHGAP22, ARHGAP32, ARID3B, ARIH2, ARMC1, ARNT2, ARRB1, ARRB2, ASNS, ASPM, ASS1, ATF2, ATF4, ATF7IP, ATM, ATP12A, ATP1A1, ATP2B1, ATP5F1A, ATP5PB, ATP7B, ATR, ATXN1, AURKA, AURKB, BAD, BAG1, BAG3, BAG6, BARD1, BCL2, BCL2L11, BIRC2, BLM, BMI1, BMPR1B, BRAF, BRAP, BRCA1, BTK, BTRC, BYSL, C1QBP, CABIN1, CACNA1A, CADPS2, CALCOCO2, CALM1, CALR, CAMK2A, CAMK2G, CAND1, CANX, CAPN1, CAPZA2, CAPZB, CASP1, CASP3, CASP4, CASP8, CAV2, CBL, CCDC88A, CCL22, CCT2, CCT3, CCT4, CCT6A, CCT7, CD22, CD2AP, CD44, CD79B, CD81, CDC16, CDC25C, CDC27, CDC37, CDC42, CDC50A, CDC50B, CDC5L, CDC73, CDCA8, CDH1, CDK1, CDK2, CDK5, CDK5RAP2, CDK6, CDKN1A, CDKN1B, CDKN2A, CDR2, CEP170, CEP192, CEP250, CEP350, CEP63, CFTR, CHEK2, CHUK, CKAP4, CLASP2, CLTC, CLU, COL1A2, COLEC12, COPB1, COPB2, COPS5, COPS6, COQ9, COXFA4, CRBN, CREB1, CREBBP, CRK, CRNKL1, CSN2, CSNK2A1, CSNK2A2, CSNK2B, CSTF2, CTBP1, CTNNB1, CTSB, CUL1, CUL2, CUL3, CUL4A, CUL4B, CUL7, CYLD, DAB1, DCLRE1C, DCTN1, DCTN2, DDX1, DDX31, DDX3X, DDX5, DDX56, DEFA5, DEGS1, DERL1, DISC1, DLD, DLG1, DLG3, DLG4, DMD, DNAJA1, DNM1L, DNM2, DPYSL2, DRD1, DRD2, DST, DVL2, DYNC1H1, DYNC1I1, DYNLL1, DZIP3, EBNA1BP2, ECPAS, ECSIT, ECT2, EED, EEF1A1, EEF1G, EEF2, EGFR, EIF1B, EIF3F, EIF3H, EIF4ENIF1, ELAVL1, ELOC, ENO1, ENTREP3, EP300, EPB41, EPB41L1, EPB41L2, EPHA1, EPHB2, EPS15, ERBB2, ERBB3, ERBB4, ERBIN, ERLIN2, ESR1, ESR2, ESS2, EWSR1, EXO1, EXOC1, EXOC7, EXOSC9, FAM234B, FAM8A1, FARSA, FASN, FBXO2, FBXW11, FBXW7, FEZ1, FGF2, FGFR1, FHL1, FHL2, FLNA, FN1, FNBP4, FOXG1, FYN, GABARAPL1, GABARAPL2, GABBR1, GABRA1, GABRB3, GADD45G, GANAB, GAPDH, GCDH, GEMIN7, GIPC1, GJC1, GLMN, GLUL, GNA11, GNAI1, GNAI2, GNAI3, GNAO1, GNAQ, GNAZ, GNB1, GNB2, GNB5, GOLGA2, GPM6B, GRB2, GRIA2, GRIK2, GRIN1, GRIN2B, GRIP1, GSK3A, GSK3B, GSPT1, GSTM1, GTF2F1, H2AX, H3-4, H3C1, HACD2, HACL2, HAP1, HAX1, HBB, HCCS, HCFC1, HDAC1, HDAC2, HDAC4, HDAC5, HDAC6, HERC2, HGS, HIF1A, HIGD1A, HLA-B, HLA-DPA1, HMOX1, HNRNPA1, HNRNPA2B1, HNRNPD, HNRNPH1, HNRNPK, HNRNPM, HNRNPR, HNRNPU, HP, HSD3B2, HSP90AA1, HSP90AB1, HSP90B1, HSPA1A, HSPA2, HSPA4, HSPA5, HSPA6, HSPA8, HSPA9, HSPB1, HSPD1, HTATSF1, HTR3A, HTRA1, HTT, HUWE1, IARS1, IBTK, ICAM1, IFI16, IKBKB, IKBKE, IKBKG, IKZF1, IKZF4, IL13RA2, IL16, IL1B, IL1R2, ILF2, ILF3, ILK, IMMT, INSL5, INTS7, IPO7, IQCB1, IQSEC1, IRAK1, IRF3, ITCH, ITGA4, ITGAV, ITGB1, ITGB2, ITPKC, ITSN1, JAK2, JUN, KCNJ3, KCNJ5, KCTD12, KDM1A, KDM5B, KIF2A, KIF3A, KIF5B, KIFAP3, KLHDC2, KLHL12, KPNA1, KPNA2, KPNB1, KRAS, KRT18, KRT31, KRTAP5-9, LAMC3, LEMD3, LGALS3BP, LGR4, LIMA1, LIMK1, LIMK2, LITAF, LMNA, LONP1, LRP1, LRP2, LRP8, LRPPRC, LUC7L2, LYN, MACF1, MAGED1, MANSC1, MAP1A, MAP1LC3B, MAP2, MAP2K1, MAP3K3, MAP3K5, MAP3K7, MAPK1, MAPK14, MAPK3, MAPK6, MAPK8, MAPK8IP2, MAPK9, MAPRE1, MAPT, MATR3, MBOAT7, MBP, MCC, MCM10, MCM2, MDM2, MED21, MED23, MED25, MED4, MEOX2, MIS12, MLH1, MME, MMP2, MORF4L1, MPDZ, MRPL28, MSH2, MTA2, MTCH1, MTHFR, MTMR6, MTNR1A, MTNR1B, MTREX, MVP, MYC, MYH9, MYO19, MYO5A, NAA38, NANOG, NAP1L1, NARS1, NBR1, NCAM1, NCK1, NCK2, NCOR1, NCOR2, NCS1, NCSTN, NDEL1, NDFIP1, NDUFA3, NEDD4, NEDD8, NEFM, NEK1, NEK4, NETO2, NFATC1, NFATC4, NFKBIA, NLK, NME3, NNT, NOS3, NOTCH1, NOX5, NPHP1, NPM1, NR2F2, NR3C1, NR4A1, NRG1, NSDHL, NSF, NTM, NTRK1, NTRK3, NUFIP1, NXF1, OBSL1, OCLN, OFD1, OS9, OTUB1, P4HB, PAFAH1B1, PAK1, PAN2, PARP1, PAXIP1, PCM1, PCMT1, PCNA, PDCD4, PDCD6IP, PDHA1, PDHB, PDIA6, PDK1, PDLIM7, PDXDC1, PEX5, PGK1, PGRMC1, PHB1, PI4KA, PIAS1, PIAS2, PIAS4, PICK1, PIK3CA, PIK3R1, PIK3R2, PIN1, PLCB1, PLCG1, PLEKHO1, PLK1, PLOD1, PLTP, PML, POLR2A, PON2, POT1, PPA2, PPARG, PPM1A, PPM1B, PPP1CA, PPP1CB, PPP1CC, PPP1R12A, PPP2CA, PPP2CB, PPP2R1A, PPP3CA, PPP3CB, PPP3CC, PPP3R1, PPP4R1, PPP4R3B, PPP5C, PPP6R2, PRDX2, PREPL, PRKAB2, PRKACA, PRKACB, PRKAR1A, PRKCA, PRKCB, PRKCE, PRKCG, PRKCZ, PRKDC, PRKN, PRNP, PRPF31, PRPF40A, PSEN1, PSMA3, PSMA6, PSMB4, PSMC2, PSMC3, PSMC5, PSMD1, PSMD11, PSMD2, PSMD7, PSME3, PTEN, PTGIR, PTH1R, PTK2, PTMA, PTN, PTPN1, PTPN11, PTPN12, PTPRB, PTPRG, PTPRJ, PTPRK, PTPRS, PTRH2, RAB14, RAB2A, RAB3GAP1, RAB4A, RAB5A, RABGAP1, RAC1, RACGAP1, RACK1, RAD21, RAD50, RAF1, RAI14, RAN, RANBP10, RANBP2, RANBP9, RARA, RASA1, RASSF1, RASSF7, RB1, RBBP6, RBM39, RBPMS, RBX1, RCN1, RDH11, REL, RELA, RFWD3, RGS2, RHBDD3, RHEB, RHOBTB3, RIF1, RIN1, RNF11, RNF130, RNF2, RNF41, RPA1, RPA2, RPA3, RPGRIP1L, RPL11, RPL13, RPL14, RPL26L1, RPL4, RPL6, RPS6KA3, RPS8, RTEL1, RUFY1, RUVBL2, SCCPDH, SCGB1D1, SDC2, SDCBP, SDHA, SERPINH1, SFN, SFXN3, SGTA, SH3BP5, SHC1, SHMT2, SIK3, SIRT1, SIRT2, SIRT7, SKAP1, SKP1, SKP2, SLAMF1, SLC12A9, SLC18A1, SLC25A5, SLC6A3, SMAD2, SMAD3, SMAD4, SMARCB1, SMARCC2, SMARCD1, SMARCE1, SMC2, SMC3, SMPD2, SMURF2, SNCA, SNCG, SNU13, SNW1, SNX27, SOD1, SORT1, SOX2, SP1, SPARCL1, SPICE1, SPP1, SPTAN1, SPTBN1, SPTLC2, SQSTM1, SRC, SREBF2, SRPK2, SRPRB, SRSF2, SSB, SSX2IP, ST13, ST8SIA4, STAT5A, STK11, STK3, STUB1, STX11, STX1A, STXBP1, SUMO1, SYK, SYNCRIP, TAB1, TAB2, TAF1D, TAF9, TBK1, TBL1X, TBXA2R, TCL1B, TCP1, TCTN2, TERF1, TERF2IP, TFAP2A, TFIP11, TFRC, TGFBR1, TGM2, THAP7, TIGD6, TJP1, TMCC2, TMEM214, TMEM223, TMX1, TNF, TNFRSF1A, TNIK, TNKS, TNKS2, TOMM20, TOP2B, TP53, TP53BP2, TP63, TP73, TPM1, TPM2, TPM3, TRAF2, TRAF4, TRAF6, TRAK2, TRIM25, TRIM27, TRIM28, TRIM32, TRIM37, TRIO, TRIP12, TRIP13, TRIP6, TSC2, TSC22D1, TTK, TTR, TUBA1A, TUBA3C, TUBA4A, TUBB, TUBB2A, TUBB3, TUBG1, TXNDC9, U2AF2, UBAP2L, UBB, UBC, UBE2D1, UBE2D2, UBE2D3, UBE2E3, UBE2I, UBE2N, UBE3A, UBE4B, UBQLN4, UCHL5, UPF1, UQCRC2, UQCRQ, USP6NL, USP7, USP8, USP9X, VCAM1, VCP, VDAC1, VDAC3, VHL, VIM, VKORC1, WAS, WASL, WWC1, WWOX, WWP1, XAB2, XPNPEP1, XPO1, XRCC5, XRCC6, YAP1, YBX1, YEATS4, YWHAB, YWHAE, YWHAH, YWHAQ, YWHAZ, ZC3H12A, ZDHHC17, ZMPSTE24, ZNF263, ZNF556, ZNF638
Column: pone.0210431.s011.xlsx-neri_delta_score_bahn-kato-Unnamed_1
Caption: we used all 12,719 genes (as seems on 1 (WGCNA), and the 5,108 genes (**S4 Table**)  Complete list of NERI Delta’ score obtained by BAHN and KATO expression data.(XLSX)  Click here for additional data file

Genes (167): ABL1, AKT1, ALOX5AP, AMPH, AP2M1, AR, ARRB1, ARRB2, AURKA, BCL2A1, BRCA1, BRDT, C1R, CANX, CBL, CCL2, CCL8, CD163, CDC16, CDC42, CDH1, CDK1, CDK2, CDKN1A, CEP250, CFB, CHI3L1, CHI3L2, CLTC, COPS5, COPS6, CREBBP, CSNK2B, CUL3, CUL7, CXCL1, CXCL10, CXCL11, CXCL8, CXCL9, CYLD, DDX5, DLD, DLG4, DNM1L, DYNLL1, EEF2, ELAVL1, EWSR1, EXO1, FBXW11, FBXW7, FCER1G, FLNA, FYN, GBP1, H3C1, HDAC6, HERC2, HLA-DQA1, HNRNPM, HNRNPU, HSP90AA1, HSPA4, HSPA5, HSPA8, HSPD1, HTT, IFI30, IFI35, IFIT2, IFIT3, IKBKG, IL6, ILF2, IRF1, ISG20, KDM1A, KPNA2, KRAS, LIMA1, LMNA, LYN, MAPK3, MAPK8, MCM10, MCM2, MLH1, MSH2, MYC, NANOG, NCF2, NEDD4, NTRK1, OAS1, OTUB1, OXTR, PAXIP1, PEX5, PGK1, PIN1, PLEK, PLK1, POLR2A, PRKACA, PRKCA, PRKN, PRPF40A, PSMB8, PSMB9, PTEN, RACK1, RAF1, RB1, RBBP7, RCAN2, RPA1, RPA3, RPL11, RPL14, RPL6, RPS8, RUVBL2, S100A11, SELE, SERPINA1, SFN, SHMT2, SKP2, SMAD3, SNCA, SOD1, SOX2, SP1, SP110, SPTAN1, SRC, SRPK2, SSX2IP, STUB1, TAB2, TAP1, TEAD4, TGFBR1, TLR2, TNFAIP3, TRAF2, TRAF6, TRIM25, TRIM27, TRIM28, TTK, TUBG1, U2AF2, UBB, UBE2D2, UBE2I, UBE2N, VCP, VIM, VSIG4, WWOX, XRCC6, YBX1, YWHAB, ZC3HAV1, ZDHHC17
Column: pone.0210431.s014.xlsx-Sheet1-Unnamed_3
Caption: each result, as well it‘s overlap between the SZDB DEG list are avaible on **S7 Table**  List of hub genes obtained on both WGCNA’s least preserved module and NERI’s Delta’ score.(XLSX)  Click here for additional data file

Paper: PMC6333352
